Paper: PMC10957915
Source: Rummagene, which extracts columns of genes from supplementary tables. Genes are given as human symbols even where the study used another organism, and not in the table's order.

Column: 41467_2024_46728_MOESM1_ESM.pdf-2-Gene; 41467_2024_46728_MOESM2_ESM.pdf-3-Gene
Genes (28): SEPTIN6, SUB1, NDUFAF6, CREG1, RHOD, SYNGR2, CYTIP, ADTRP, GALM, PHF19, KIF21B, UBALD2, WWC3, RGS16, MXI1, CD48, UBC, FHL1, STOM, IL6ST, ERN1, LAIR1, WIPI1, QPCT, TMSB4X, NFIL3, IRF2BP2, DUSP22
